Gene lists read by software from the paper's tables and supplementary files (Rummagene). Names were converted to human gene symbols, whatever the organism studied; row order is not kept.

Genes (38): NFKB1 AGTR2 IL1B OCLN IL1A TJP1 AGTR1 BDKRB2 MAS1 C1QBP NOS2 NOS3 HSPA9 KLK2 F2RL1 JUN CLDN1 PIKFYVE POU1F1 CLCN3 XCR1 HMOX1 ETV4 MME CXCL8 TNF IFNG STX1A KNG1 POU2F1 CLTRN PREP BECN1 CDKN2A F12 PPIA BDKRB1 KLKB1
Column: DataSheet1.docx-0-HGNC

Paper: PMC11285624
